Paper: PMC5065895
Gene lists read by software from the paper's tables and supplementary files (Rummagene). Names were converted to human gene symbols, whatever the organism studied; row order is not kept.

Column: 192_2016_Article_3033.nxml--Gene_symbol
Caption: Six of the 8**2**  Proteins with a significantly different abundance in the urine of patients with SUI compared with controlsSERPINA5LRG1GAAUMODPPIAKIAA0586
Genes (6): GAA, KIAA0586, LRG1, PPIA, SERPINA5, UMOD
